Paper: PMC10167087
Gene lists read by software from the paper's tables and supplementary files (Rummagene). Names were converted to human gene symbols, whatever the organism studied; row order is not kept.

Column: 12672_2023_671_MOESM1_ESM.xlsx-S3_single_cell-Regulator; 12672_2023_671_MOESM1_ESM.xlsx-S4_uniCOX_network-UniCOX
Caption: Detailed information about these cohorts was in Additional file **1**  Additional file 1: Table S1. Public datasets in this study. Table S2. Oligo sequence of siRNAs targeting ALYREF transcript. Table S3. Single cell sequencing expression profile. Table S4. COX & network of m5C regulators. Table S5. Cluster KEGG, and GO. Table S6. Coefficient. Table S7. m5C scores KEGG & GO. Table S8. GDSC. Table S9. ssGSEA & cibersort. Table S10. Tissue Microarray. Table S11. siALYREF RNA-seq. Table S12. ALYREF RIP-seq. Table S13. ALYREF Functional Enrichment
Genes (13): TET1 NSUN5 NSUN2 NSUN3 ALYREF TET3 TRDMT1 NSUN7 NSUN4 ALKBH1 NOP2 TET2 YBX1

Column: 12672_2023_671_MOESM1_ESM.xlsx-S4_uniCOX_network-Network_edge
Genes (12): NSUN4 TET3 NOP2 NSUN7 NSUN3 TET1 YBX1 NSUN5 ALYREF NSUN2 ALKBH1 TET2

Column: 12672_2023_671_MOESM1_ESM.xlsx-S4_uniCOX_network-Unnamed_8
Genes (12): NSUN3 NSUN5 ALKBH1 NOP2 NSUN4 ALYREF TET2 NSUN7 TRDMT1 NSUN2 YBX1 TET3

Column: 12672_2023_671_MOESM1_ESM.xlsx-S6_Coefficient-gene; 12672_2023_671_MOESM1_ESM.xlsx-S6_Coefficient-symbol
Genes (7): TRDMT1 TET1 TET3 ALYREF NOP2 NSUN4 ALKBH1

Column: 12672_2023_671_MOESM1_ESM.xlsx-S11_siALYREF_RNA-seq-Geneid
Genes (1142): MEGF11 STUM LEAP2 DYNC2I1 GAS2L2 TJP3 SH2B3 MT-ATP6 SPDYE6 IL17RA SERPINI1 BNIP3 SLC2A6 LPIN1 ZNG1E PIGL CACNA1D TPK1 APOBR CADPS2 PLAAT3 COL10A1 LHX4 CFAP44 ADAM12 SELENOP FAM43A RAET1E ABCA12 IGFN1 CCDC175 NOMO1 FAT1 NPIPB11 OPN1SW PCDH1 RMC1 TMEM131L H3C15 BCAS1 TMEM123 CAPN12 ZC3H12B H3C4 MAPK15 SERINC2 H4C2 CBLN2 LSM11 NUTM2G ID2 MTMR11 TRIM74 LPAR6 ZBTB16 PTPN1 ATP1B1 MINDY4 GDF15 FMR1NB DCBLD2 PDZD2 ANKRD35 NUDT19 SLC22A23 GRIPAP1 PTPRR ARID5A RSPH9 DDR2 SH2D4A OXER1 DGKB SAMD13 CAMK2D SFN DSEL DHCR7 SCNN1G GPCPD1 POFUT4 SLC45A1 PLAAT4 ACKR2 PPM1E UNC80 PIP5K1C GALNT3 PRSS12 UBAP1L PTCH2 PALMD CCDC146 PTPRM SIGLEC10 MT-ND6 NPPC SIGIRR GPR75 ITPRID2 SUSD4 BLOC1S3 APP HUWE1 CDH1 STING1 SLC44A4 RAPGEF4 LDLRAD2 PTPN21 GNAL MASP2 H2AC20 CABYR FHDC1 PLCD4 ORM1 SPDYE16 HBEGF MCF2L2 KCNJ10 TCF7 OLFM1 RHOBTB3 SCX SLC16A8 CCNG1 USP54 FASN KCNJ13 LAMC1 DUSP2 CLUL1 SLC35F2 PLEKHN1 SLC52A3 PHACTR1 SPSB1 STX19 SPDYE2B DIO1 ARMCX4 MORN5 PLP2 P2RY14 PAK1IP1 HACD4 TSC22D3 NAALAD2 MMP15 CLDN4 FAM151A GDAP1L1 MT-ND3 TCTA PRKCD TACR1 NLGN1 ATOSB SFMBT2 CAPN3 ZNF296 TBC1D8 LSMEM1 EGR1 MAP3K9 CIART ACSS2 SMIM5 SP8 PLCL2 ATP8B3 TPCN2 MOB3A THRSP ABHD3 KRT6C BICDL1 POU2F3 NOMO3 ARMH1 CARMIL2 SLC36A1 CLEC3B GALNT7 ADA2 SERPINE3 LOC102724197 SDCBP2 PGK1 HES7 SCUBE3 SERPIND1 ABCC5 LUZP2 ZNF711 LRP10 BAG3 CYP46A1 PLXDC2 SMIM31 LSS KANK1 MMP24 LAMB2 C1QTNF3 ANKRD18A ANGPTL2 CRACR2A NAPSA GGTLC2 FAM162A GBF1 INSYN2A HOXB6 SLC31A2 LIF ACSL1 KBTBD11 PREX1 ZNF214 BEND7 POLR2A PGP RPL13A ADAMTSL3 MYZAP FMO4 H3C12 ECM2 NNMT RPS3A NMU VWA2 CYP2D6 MT2A CREBRF FKBP11 CTNS OMD ANK1 ARAP2 GPC6 HTT SLC22A1 SLC37A2 GPRIN2 LAMB1 RPS21 TCP11X2 NPC1 ACOX2 EPHA2 MOGAT2 MCRIP1 SERPINB5 CKMT2 HOXA11 EPHX4 DUSP8 POU4F1 GSTM1 OXTR LAMA1 TENT5C GTF3C1 PLOD2 CDKN2B PAPPA ALPK2 SYNJ1 PLK2 IDH1 DNAJA4 IZUMO4 OR8B3 RBM43 MLANA CA4 MBOAT7 TAMALIN CENPV NTN3 UGT2B11 SLFNL1 SGK1 ZNF540 LDLR ENOX1 COL4A4 WNT3 GPR135 TRPM8 H2AC12 BCL2L14 BDH2 MT-ND5 BICD1 UGT2B15 ATP8A2 PREX2 SLC5A4 FDFT1 RASD1 ITGAL PLA2G5 EEF2K RERG SPNS2 TBX10 CXCR6 SLCO5A1 WDR72 CCDC74A CASP10 DUSP19 PDE4D DUSP10 NCDN CCDC110 MUC5AC HYAL1 TMEM179 RPL5 IRGQ MICAL2 HSPA1B GP6 MTURN FILIP1L APCDD1 GPAT3 UNC13B ICOSLG PLPPR1 CELSR3 MPZL2 SLC47A2 PRDM16 TTYH1 CD68 CCDC152 FOXD4 MKRN2OS EPB41L4A CYP3A5 CFB CHML SLC7A2 MT-ND1 PAQR6 FNDC5 CHST9 PTPRB FKBP7 HMGCS2 FUCA1 MAFF SMC1A SCUBE1 SAFB2 IGF2R RPS2 LINGO1 FRMPD1 MUC6 P4HA1 ATP6V0A1 CAB39L FLT4 SCAND3 SOX9 GPR158 PRSS27 DEPTOR NPIPB8 ASPH LRP2BP MAP7D1 KCNC4 FSD1 TYW1B FURIN IL38 ABCA5 MSS51 GPR37L1 CUZD1 ITIH4 CTSO SECISBP2L TMEM74B SGPP1 MYH11 S100P UNC13C GNAI1 ZBED8 RASIP1 RIMS4 LIPE TRPV6 AKAP3 SEC11C SCNN1A NUPR1 FOXD4L5 TCERG1L COLEC12 H2AC8 KIAA0232 PM20D1 FAM20A CAMK2N1 KLK15 CNTF LAMA3 TMC8 VCAN CA13 HGSNAT PRKG2 GPR18 NRG4 ATMIN WIPI1 ACP5 IFIH1 GNA14 STXBP6 UBC OMG RASSF2 PRKN RPL23 MLXIPL MAPK11 MT-ND4L NR1D2 SIGLEC15 MUC20 ZNF341 SLC43A2 CMTM3 VCL CLMB LIN7A DISP1 HSPB8 VGF ACSM3 MAN2B2 TPO ZNF154 RAB30 PRRC2C ABCC6 SLC13A4 ST8SIA5 CAMK1D C1orf115 CA9 MLYCD SOX4 SPOCK2 KRTAP5-2 GLI3 OGN KIF7 MMP16 PGAP2 MMD PDZK1 RPS23 VWA5B1 CCDC17 VDR DCST2 PTPRN EVI2B CDC42BPG CDSN PATE2 AZGP1 TFPI FRK BMAL2 ARRB1 LGMN PLA2G4C OR8B4 SLC39A8 LIPG DUSP6 CPT1A EPSTI1 KCTD1 CATSPER2 WIZ ETNPPL DERL3 PRPH KLF7 CPZ CCNG2 FOS GALNT14 LAMB3 UGT2B28 CD302 NPIPB5 IKZF4 H3C2 CATIP UNC5C NOS3 C1QTNF9B PCLO PHKG1 RBM24 TMEM45B ZNF519 RASGRP1 MT-ATP8 MT-CO1 CMYA5 ZNG1A DOCK8 GCNA FAM221B ID1 H2AC17 KIF6 INSIG2 RNF213 MED12L STIM1 DNM2 MMP19 SAPCD1 TMSB15A C5orf63 IGSF21 SIAH1 IGF1 PHLDA1 PDE11A FADS2 DDIT3 SGK3 HEG1 TLX2 CFAP53 ART4 POU2AF2 RNASE4 NR6A1 MYADML2 RUNX1 ETV4 RELN ACP2 HERC6 KIAA0825 HSPA1A BOLA1 YJEFN3 SYT2 MAGEE1 DIS3L2 H3C10 DNALI1 EPHA7 SMAD7 SPDYE1 PFKFB1 BEND4 PCDHB13 TAC4 ADD3 NUP210 ANKRD29 MDN1 NBPF20 KCNIP2 RINL VPS53 RBP1 HMSD RIMS1 TP53INP2 PTTG1 GPNMB PPM1L LRRTM2 LYG1 NCEH1 BBC3 ITPR2 NUTM2A CCNB1IP1 TTN SAP30 LOXL2 GSC FAT2 ANGPTL7 IGFBP2 PLEKHD1 EIF4G3 TAS2R4 C2orf92 H2AC21 SLC6A16 CASTOR2 NFE2L3 MEGF8 PAK1 EIF3E KCNG1 MXI1 TMEM63A ANKRD37 SPTAN1 PPP3R2 FAM186A HTR3A NFASC PGC BRD4 TOM1L2 CSGALNACT1 LRRC75A RUMY3 DOCK11 GASK1B RSL24D1 H4C5 H2BC11 ZNF66 ACSL3 GPR153 FOXD4L4 IFIT1 CITED2 PROM2 NFKBIZ ATXN7L1 THBS1 DPP3 EPHA3 ADGRG6 LMAN1L IGFBP3 ID3 EPHB6 ADORA2A OR2A42 PLA2G2A C1R COL9A2 H4C1 CDYL2 MAB21L2 SYCP2 SOWAHD MERTK RORA SERPINB8 OGDH LARGE1 GRN CIB2 BATF3 WNT2B MYLIP PPARD WWC3 SMPD1 POU5F2 ZNF326 FRMD4A TENT5A GAB2 PLEKHA6 GPR26 ATP8B4 OR8D1 MT-ND4 TLDC2 DOK3 IP6K3 DNAH10 SEZ6L2 NIPSNAP3A ETV5 CHRNB2 ENC1 AGXT TRIM66 MAP2 ZC3H12C ATP1A1 CAPN2 GPR37 ASCL2 IL1RAPL1 GPRASP1 GRM2 TUBA8 SERPINF1 SPRY1 MCM9 TMCC3 CAMKV BACE2 AQP4 PKNOX2 GNE TRAPPC14 AIFM2 NUTM2F GCOM1 BTG2 ROR1 ANG AOC2 SREBF2 CHST2 BTN3A2 APOBEC4 MT-CO3 FBXL2 OR8B8 PITRM1 POU2AF3 GIMAP2 INPP4B TFF3 PAQR8 SGK2 MED30 GRIN1 SPDYE3 UCP3 EPHX1 DHRS1 DDC HILPDA KCNH3 SHROOM3 H4C3 QRFP COX7C PRKCH KLB DYNC1H1 ZNF560 CARMIL3 WDR7 NEU1 SPRED3 GABRQ PPFIA2 CREB3L1 SCAF4 NPIPB3 IQCN ZNF750 PHF12 TUBA1A ATP2C2 SCN4B SLC60A1 MAPK1IP1L CCDC120 PRKACB KCNC3 COL13A1 NEDD4L RANBP2 EDARADD NAV2 CORO7 OLFM2 CFAP99 ASB16 FAM120C SLC2A3 TAFA2 MAP1LC3A CTRL PPFIA4 SQLE PRSS48 CLVS1 H1-5 AMZ1 HTR5A FZD5 IRAK2 PLEC ASPHD1 FADS1 KIAA1614 ABCG1 NEFL IDI1 NME9 SH3D19 NPIPA3 RPL34 FOXN4 ATP1A3 HRNR CA3 PLD1 FBXL7 H2AC13 CLCF1 ACSS3 CHAMP1 MRAP DRC2 FKBP5 EXT1 NAT1 LRRC37A3 RORC MESP1 TRAF3IP2 ST6GAL1 POLR2J3 ASIP PLEKHM3 STEAP4 C1QL4 KCNG3 SAT1 TMPPE UFSP2 TMEM100 COLQ TBXAS1 CADM1 ONECUT2 RALYL WDR93 H1-4 LRRC7 TM4SF1 SPDYE5 AQP1 SCG5 FER1L5 PLCE1 ARK2C FSTL1 RNFT1 CTTN PKNOX1 RNF144B ITPR3 RPS15A WNT10B MAF ITGA11 OR2A1 ZNF217 CYB5R2 TMEM63C GCNT2 ADRB1 SLC27A3 LRRC4 ACRV1 TMEM178B AP1B1 NREP FAM110C SPACA6 NFIB GPX3 VTN CREG2 EIF4G1 CA8 SMIM10L2B HYPK PSORS1C1 CCDC160 NPIPB9 CYP39A1 EPX STK39 RBPMS RPL17-C18orf32 PBOV1 PLIN1 CTSD KRT80 SLC25A18 BEAN1 SLC22A4 RPS5 ADARB2 ZNG1F ANXA8L1 SNX29 PGLYRP2 PDK1 H3C13 ACKR3 CDKN1C BCL6 ALOX12B USH1C MYH9 AMOTL2 SPATA31G1 KRT16 PTGDR2 NLRP2 ARID1A PHF21B ERVFRD-1 RPL32 OLFML1 LIN9 MAP6D1 MTOR CXCL17 SPRY4 SYT17 TM7SF2 ASRGL1 MYH3 TTK STS CALHM2 OR10A5 OCLN PDE5A OR10A2 IRS1 KRTAP5-1 CYP4F8 RPGR IGLON5 GBA1 KCNRG BEST4 TRIQK B3GALT2 SEMA7A CYP1A1 RTN1 AK8 SYT4 STK10 ALPK3 UBR4 RPS10 G6PD ACMSD MAGEA1 KHDRBS3 MT-CO2 RGS9 PC DAAM2 WNT10A POTEH ZNF75D GAREM2 GRAMD2A SNAI2 UNC5A PLPP3 RPL17 DHCR24 LGI2 RARRES1 PPP4R4 GNMT CPEB2 AAK1 FGF13 KIRREL1 PLA2G7 STAG3 LRRN3 H4C12 LDLRAD3 COL17A1 ANGPTL4 HSPA6 MADCAM1 MAMLD1 PLS3 ABCC1 NPIPB6 ARL13A MAPK8IP2 NPAS2 MFSD1 TARS3 TNS4 MTCL1 SECTM1 KCNE2 ADGRG1 PLA2G4F NPR3 KCNMB3 SLC9A3 HEATR9 ABCC12 HPCAL4 RPSA ACSL5 FAM149A SMIM47 H2AC14 PLBD2 SNAI3 DISP2 ABHD2 CDH26 SLC16A4 HIPK2 GPX2 SLC4A4 PTGFR PVRIG AFF3 MAB21L4 H2AC11 VSIG10L CLDN9 MYO7B PRSS22 ATG10 PAQR5 NBEAL2 ANGPT2 EEF1B2 NCAM2 NUTM2E RPL18A KCNK5 C22orf15 SLC9A1 ATP4B CAP2 NLGN3 SLC6A3 TNFSF4 TGM3 C20orf144 SPART RFTN1 EFNB2 SPATC1 ABCA7 BCL11B NTNG1 FLRT1 KCND2 RRBP1 F2RL2 CYP4A22 RPL7 CRYAB TFRC ZMYND15 TFF1 GABRD GNS MMRN2 MDK BLNK SIPA1L2 CYP2C9 FOXD1 MEFV POTEM LRRC32 NPIPB4 GPR68 MRTFB DNASE1L3 PABPC5 GASK1A C1QTNF1 ARSA ATP13A1 LGR4 PKDREJ PRDM15 NUTM2B BCAM NKD2 MAP1B TAS2R30 RFPL2 DYNC1I1 SCFD2 B3GNT5 SPAG4 CCDC30 PTGER4 GREB1 HMOX1 EDN2 ABCC11 ITGB2 ORM2 NAIP POTEG CATSPER3 PRR22 IRF7 GSDME CEP295NL TBC1D10C CC2D2B TERT RTN4RL2 RPS9 CEACAM1 KCNAB1 TUBA3E ANKRD20A1 SPDYE2 UBE3D DUSP1 H2AC4 GPD1 SLC10A1 LAMA5 TMSB10
